Paper: PMC10787499
Gene lists read by software from the paper's tables and supplementary files (Rummagene). Names were converted to human gene symbols, whatever the organism studied; row order is not kept.

Column: 13073_2024_1286_MOESM2_ESM.xlsx-Table_S5-Unnamed_1
Caption: study (Figs. 1A and B). The median age at diagnosis was 49 years (range: **2**)  Additional file 2: Table S1. The summary of clinical information and sequencing data of the NACBC sequencing set. Table S2. Characteristics of patients included in the NACBC sequencing and validation sets. Table S3. The relative weights of the COSMIC mutational signatures. Table S4. Changed somatic variants in CNR2, KIAA1549, or CCDC168 after NAC. Table S5. Differences in the expression levels of genes related to KEGG_ANTIGEN_PROCESSING_AND_PRESENTATION, GOBP_POSITIVE_REGULATION_OF_GAMMA_DELTA_T_CELL_ACTIVATION, and HALLMARK_ANGIOGENESIS pathway between pre- and post-treatment. Table S6. Differences in the expression levels of genes related to HALLMARK_DNA_REPAIR pathway between the nonresponsive and responsive groups. Table S7. Significantly mutated genes in the pre-treatment tumors. Table S8. The frequency of non-synonymous SMG between the nonresponsive and responsive tumors.Table S9. Prediction of biological functional impact of somatic variants on protein functions. Table S10. Association of ADGRA2 or ADRB3 protein expression with clinicopathological parameters in the NACBC validation set
Genes (126): VEGFA KIR3DL1 NFYA ITGAV STAT5B S100A4 HSPA5 IFNA14 KIR2DL1 IFNA2 CD74 PTK2 HSPA2 KLRD1 NRP1 TAP2 LRPAP1 KIR2DL4 HLA-A APP HLA-DOA RFX5 TNFRSF21 KLRC1 CIITA HSPA1L HLA-C PF4 HLA-E HLA-DMA SOX4 THBD NFYC PSME2 OLR1 TAP1 IFNA5 SLCO2A1 SERPINA5 CTSS IFNA17 IFNA21 IFNA7 CTSL APOH CREB1 POSTN CXCL6 HSPA1B HLA-DOB HLA-DRB5 NCKAP1L IFI30 HLA-G KIR2DS4 IFNA8 HSP90AB1 TIMP1 VTN SPP1 LILRB1 HSPA4 VAV2 MSX1 HSPA6 PRG2 KIR3DL2 HLA-DPA1 HLA-DRA B2M VCAN NFYB HLA-DQB1 CD4 LGMN LUM PGLYRP1 NOD2 CALR HLA-DRB1 RFXANK KIR2DL3 HLA-DQA1 PSME1 CCND2 HSPA1A JAG2 LEF1 JAG1 IFNA10 SYK IFNA1 COL3A1 HLA-F KCNJ8 HLA-B IFNA16 KIR3DL3 CANX KLRC3 IFNA6 RFXAP SOX13 LPL HLA-DPB1 PSME3 CD8A HLA-DMB IFNA4 KLRC4 TAPBP HSPA8 HLA-DQA2 FSTL1 STC1 PTPRC FGFR1 HSP90AA1 LTA PDGFA CTSB IFNA13 CD8B PDIA3 KLRC2 COL5A2

Column: 13073_2024_1286_MOESM2_ESM.xlsx-Table_S6-Table_S6_Differences_in_the_expression_levels_of_genes_related_to_HALLMARK_DNA_REPAIR_pathway_between_the_nonresponsive_and_responsive_groups
Genes (149): FEN1 POLR2K USP11 SURF1 CSTF3 TAF12 BOLA2 EDF1 UMPS POLR3GL NELFCD CCNO ERCC1 NME1 ADRM1 BCAM POLL PCNA BRF2 NUDT9 AAAS ZNF707 ELL RFC2 PRIM1 SRSF6 ELOA STX3 MPG CMPK2 DDB1 DDB2 POLR2H ITPA RFC4 NME4 GTF3C5 GPX4 TK2 DCTN4 RRM2B ADCY6 POLR3C REV3L TP53 GTF2H1 HPRT1 NME3 POLR2G SNAPC4 IMPDH2 ERCC5 NFX1 RALA GTF2F1 SMAD5 MPC2 ALYREF VPS37D AK3 PDE4B VPS28 RAE1 LIG1 RFC5 POLA1 POLR2I NT5C APRT TAF1C MRPL40 POLR1D POLR2F POLR2C SNAPC5 DUT NUDT21 DGUOK POLR2J RAD52 TAF9 DGCR8 GSDME SAC3D1 BCAP31 POLH ERCC3 POLD4 PDE6G AGO4 POLB RAD51 NCBP2 ERCC2 SF3A3 VPS37B ARL6IP1 POLD3 SEC61A1 GTF2B RBX1 NPR2 RFC3 POLE4 RPA3 TYMS POLR2E CLP1 TSG101 TAF13 RNMT CANT1 SUPT4H1 SUPT5H POLA2 GTF2H3 TARBP2 HCLS1 PNP DAD1 TAF6 GTF2A2 POLD1 GMPR2 NELFE GTF2H5 SDCBP RPA2 XPC AK1 NELFB COX17 CDA TAF10 ADA POLR1C CETN2 TMED2 UPF3B ZWINT NT5C3A POLR2D POLR2A GUK1 ERCC4 EIF1B ERCC8 SSRP1 POM121

Column: 13073_2024_1286_MOESM2_ESM.xlsx-Table_S7-Table_S7_Significantly_mutated_genes_in_the_pre-treatment_tumors
Genes (43): SPATA31E1 PJVK CIMAP1C EMILIN3 INSYN2B CSF1 PRR32 PIK3CA CHUK ICAM3 TRIM49 MYSM1 ZNF701 ARR3 PALM2AKAP2 ZNF443 OR51I2 MMP8 ZNF99 OR52E6 TRMT9B CLDN6 ZNF728 CCDC88B SPANXB1 CDKAL1 ZFPM1 SPP2 THAP8 OR13G1 SLC29A3 CENPT SRA1 OR51Q1 TTLL2 TP53 ALPK2 TCP11 OR51M1 USP17L7 VN1R4 CR1L AGTRAP

Column: 13073_2024_1286_MOESM2_ESM.xlsx-Table_S8-Table_S8_The_frequency_of_non-synonymous_SMG_between_the_nonresponsive_and_responsive_tumors
Genes (42): TTLL2 THAP8 TP53 ZNF728 CDKAL1 ZFPM1 CLDN6 OR13G1 CCDC88B TCP11 OR52E6 PIK3CA ZNF443 OR51Q1 MYSM1 INSYN2B PJVK ALPK2 VN1R4 SPATA31E1 CIMAP1C SRA1 SPP2 ZNF99 SPANXB1 ICAM3 OR51M1 EMILIN3 SLC29A3 TRIM49 USP17L7 PRR32 CHUK ARR3 OR51I2 CSF1 CR1L AGTRAP TRMT9B MMP8 PALM2AKAP2 CENPT

Column: 13073_2024_1286_MOESM2_ESM.xlsx-Table_S9-Unnamed_2
Genes (8): TTLL2 EMILIN3 ZFPM1 ALPK2 THAP8 OR51M1 CENPT CDKAL1
